Source: Rummagene, which extracts columns of genes from supplementary tables. Genes are given as human symbols even where the study used another organism, and not in the table's order.

Genes (8): CROT CYP2U1 DGAT1 EGF FABP1 FABP5 PLA2G12A PPARA
Column: srep46539-s2.xls-Full1-Unnamed_7
Caption: Supplementary Dataset 1

Genes (20): ARFGEF1 BCL6 CD8A CD8B CRACDL GGCX IMMT KCNMB2 LIPH MRPL47 POLR1A SENP2 SLC10A7 SPMIP9 THNSL2 TMEM131 TPD52 VCPIP1 ZAP70 ZNF704
Column: srep46539-s2.xls-Full1-Unnamed_10
Caption: Supplementary Dataset 1

Paper: PMC5396199
